Paper: PMC6880547
Source: Rummagene, which extracts columns of genes from supplementary tables. Genes are given as human symbols even where the study used another organism, and not in the table's order.

Column: 12967_2019_2138_MOESM2_ESM.xls-Sheet1-Table_S2_Frequency_of_the_abnormally_expressed_genes_in_HCC
Caption: Totally **2**  Additional file 2: Table S2. Frequency of the abnormally expressed genes in HCC
Genes (1991): ARMCX3, HLA-DRA, LAPTM4B, NAXE, RPL23A, EBPL, UGT2B15, TGFB1I1, CDC23, CAPN9, RRAS2, GTF2F1, ACMSD, ATOX1, ENO1, SMAD2, APOF, PTH2R, G6PC1, FETUB, TGFB1, JUNB, RASSF1, STIL, SEMA7A, KMT5A, ILF2, TCIM, ARL11, HLX, GDAP1L1, CCR2, SOCS2, DEFA1, FNDC5, FCN2, SAA4, ARL8A, MACROH2A1, KRT18, SMAD3, ANGPTL4, PEG3, ENG, ABCC6, FUT3, TMED2, CPED1, RTN3, CYP1A2, ELP3, KRTCAP3, OMD, LSM7, LIPC, CBL, PUF60, MADCAM1, MAP2, SCARB2, DNAJA4, HNRNPA2B1, ZSCAN18, DAP3, RPL30, DYRK3, PTHLH, GATA3, CCL3, ISG15, LITAF, LSM6, CYP4A22, SLCO4C1, MT1F, PRDX2, FASLG, NSD2, TRIB2, EZH2, ATP2B4, TBC1D9B, GOLGA3, PASD1, SEC61B, RBMS1, PLK3, KDR, CFL2, WAS, PMVK, ECHS1, RNF130, CCT2, FMR1NB, CDHR2, CDC42SE1, TRIM41, IL24, MAP2K1, TP53I11, ADAM10, AZGP1, CLEC1B, LECT2, DFFA, RALGPS2, HNRNPF, ZNF738, CCNA1, KIF20A, GTF2I, FAM8A1, HSPB1, C6, C1orf35, KIF2C, VTCN1, PFKL, LRRN2, TSC1, ZNF586, RPS6, APEX1, SF3A1, APOC1, ERCC2, FAM3B, SPINK1, ALCAM, CSTF2, UBQLN2, GALC, CCR1, LRIG1, CYP2R1, HBA2, CHI3L1, SULT1E1, AHCY, CYP3A7, ESM1, DRAP1, PSG1, TNK2, SCAND1, BCL2A1, SMARCA5, KLHL12, RAB18, PTPN13, IFIT3, P2RY13, FDPS, TDO2, EIF3G, SOD2, NRBF2, LIF, PHLDB3, POLR2K, TIGD7, THBS3, CENPN, HSPA8, RHOB, DIAPH2, CDO1, FIBP, STAT5B, IFITM1, AMFR, SGK1, DEPDC7, PTPRT, CDK16, CFP, ALG3, CDCA8, CDK4, SH3GLB2, ALPK3, COQ8A, SELENOP, DNASE1L3, RAB6A, SNRPF, ZBTB38, PDPK1, SLC6A16, PLP2, PTPRD, FMR1, TUBB4B, ALDOB, ADIPOR1, UBE2R2, LPA, NAMPT, PRAME, SMYD2, IER3, CXCR2, DPPA3, AGR2, NEBL, SHC1, CLDN4, TRIM49, FST, MLF1, APOM, LRRC1, KIF14, CDKN2C, MYBPH, TP53I3, PDIA3, SYTL4, TNR, ARV1, TPI1, RUFY1, RARRES2, RPS24, NEK1, ETS1, C8B, PIGR, F11R, FOXN3, TTR, S100P, PBXIP1, PSMB4, HDGF, CCL20, AHR, CYBA, DCT, HMGB2, PLA2G12B, AKR1C4, CCT6A, TAF6L, ATP1B1, CSF3R, AKR1D1, FAH, ABLIM3, SAR1B, PSMA4, SFPQ, SLCO2B1, SPTAN1, TMEM120A, RPL28, FBXO28, ENO2, UCHL1, CDKN2A, RBP4, NAT8, UBE2T, KIF11, SORT1, MAPK3, CD24, NCAM1, GATA4, ADRA1A, DLG5, BDH1, PRMT5, HGFAC, ALDH2, MYCN, SRD5A2, HORMAD1, ADH4, CCNG2, CLPB, PTPRA, C1QBP, PARD3, CCND2, CFAP36, ALDH8A1, PPP1R11, OAS2, DVL3, DDX17, CCL21, COL15A1, PPT1, RBP1, SPN, CTSK, FBXW8, TTK, SKP2, ARL5A, SLC22A10, KIF4A, CHEK1, FOXM1, GCHFR, CCNA2, TP53, CD34, NUF2, ADCY5, TSPAN7, F2RL2, TPCN2, SNRPB, SDC1, TUBA4B, ANLN, NAV1, LGALS3, RACK1, CCNB1, ITGA10, KNTC1, ROBO1, LGALS1, CASP1, HSD11B1, PTPN7, MAP2K4, PPM1A, ZNF711, SPIC, LAMA4, DISP1, RPS3, NUDT9, AOX1, HBD, RPS7, NHP2, HRG, MPP7, PIR, MTX1, MAP4K1, AKR1C3, MED7, EPHX1, PRDX6, MDM4, NPC1, XPC, PDCD4, MAPKAPK2, S100A13, COL4A1, TIMD4, LAD1, C9, PAH, ACSM3, ENAH, SCMH1, INHBE, TAF1A, MARVELD2, HBE1, BGLAP, ZBTB7B, RNPEP, UGT2B4, TRAFD1, SDS, TENM1, RPL39L, FYN, HLA-DRB1, SLC22A1, CTSH, ACP5, CAPN2, MMP3, CCT8, HHIP, SLC23A1, AADAT, CDCA3, LYPLAL1, TTC13, RAD51C, GSTM4, RHOG, SPP1, RBM41, TPD52L2, ATP2A2, MUC2, MBL2, FBXW11, ALDH9A1, ASPM, HTRA2, FABP1, VIM, ECT2, NNAT, SSX1, CPB2, S1PR1, CTNND2, ITGB2, ZNF468, UTP25, SLC28A1, ZBTB11, EPHB6, HERC5, GAGE5, TTYH3, MARCKSL1, CADM1, ZMAT1, MYO1B, EMP2, ZFP41, GRTP1, MAEL, AK4, CSNK2B, TRIM55, FOXF2, RAD51AP1, SOX4, SYCP2, PFDN4, ORM2, SRC, ATP6V0B, PGAM1, GAGE2A, HSPA9, RBM3, RIT1, RPS3A, PTRH2, THOP1, CD1D, SPARCL1, TBCB, NFKBIB, DGKA, CR1L, CDK1, FSTL3, KIF23, SMARCA2, RAC1, ENPP5, H1-6, ZNF263, EIF5, CALM1, FGFR2, CPSF6, ACYP2, CCR5, STIM1, SET, SNX20, KRT7, SLCO2A1, TP53BP1, LTA, INS-IGF2, RFC4, MEF2D, SMURF2, SUB1, STXBP1, SCLY, MT4, LCAT, RBBP5, ADGRE1, ALDH16A1, CP, LAG3, AFP, RXRA, PRC1, RAB3A, AKR1B10, SCD, TBCE, IMPA2, LENG8, AREG, OBSCN, GPM6A, C1S, PBK, EIF3B, PPA2, CD69, MRPL33, PLBD1, SLC6A14, ELF3, TPX2, CRP, TMEM106C, HMGN4, MOGAT2, UBE2I, ARID4B, ATF3, RHBG, C12orf75, SLC30A1, WRN, BNIP3, GMNN, TAF1C, TNF, ABCA1, RPL35, RASEF, RPS15A, NHERF2, B3GNT4, CLEC4M, BUB1B, EGR3, KAT2A, C4BPB, FCER1G, IFRD2, BACE2, EFNA4, SERPINC1, SOS1, FOXO1, CKAP2L, CSRP2, PEX2, CA9, FAAH, CYP2A6, PGK2, H4C3, TNFAIP3, PRCP, MMP12, MRPL36, RCVRN, PPARG, BRCA2, CACNB3, UBE2M, RNF38, SPTBN1, NOS1, RABIF, GATA6, PSMA7, AKT1, TMED1, RPL23, NVL, COL6A3, ICAM3, STK17A, ENPEP, CYP2C9, TXK, SLC27A2, INSIG1, RAB5IF, CDC27, MAT1A, NUP107, FLT3, EHHADH, SEMA4F, MAP2K3, CCR8, APOC4, MYEF2, CHMP1B, KIF21B, CCL14, KDM5B, ZNF281, SSR2, PLXNA2, CR2, CD4, PODXL, ATP6V0D1, SMNDC1, CDK10, PTMA, WDR26, DMGDH, CYP2B6, PCNX2, SUFU, AP2B1, PRELP, UBE4B, EEF1G, NRCAM, SLC17A2, CCL19, PSENEN, IDH3B, PARP1, B3GAT1, AGTRAP, IFNB1, PLAC8, RPL31, GAPDH, GYS2, PDK2, ELOVL6, IDS, RASSF5, HMGB3, SNRPB2, UGT1A4, CAMKK2, TSPAN8, HCN3, EFNA1, MPHOSPH9, HAO2, RASGEF1B, MAGEA3, DGKD, SCIMP, FERMT2, POLH, VSIG4, CPE, ECEL1, NEK4, EIF4A1, MKLN1, GNMT, IL18R1, PROX1, VDAC3, PAK5, KISS1, IDH1, ITPKB, GSTA3, HNRNPL, NUP133, BTG2, RBPMS, TUBA1B, LAMB3, CTNNB1, PDE2A, DAZAP2, SERPINB1, AK6, TDRP, PFKFB2, HNRNPH1, HDHD5, ABCG2, HLA-DQA1, RGS5, RNF103, MDM2, CDC37L1, RPL29, GRIN2A, LDAH, IFNAR1, TGM1, CT45A5, RAN, GALNT2, SPINT2, PON3, SMARCB1, PPP1R9A, MAL2, CAPN1, ACSL6, INA, RPL38, TRIM43, TNFSF8, AS3MT, SFRP5, BIRC7, RPS6KB2, AGXT2, PPP1R15B, KLHL29, DENND4A, INPP5D, KIF15, SND1, NQO2, SRSF1, APOC3, GCH1, CDH1, SH2D4A, FNDC4, TXNRD1, TNFRSF10B, RHBDF2, NMNAT2, CYP4V2, OAZ2, UGT1A3, SLCO1B3, CDK7, ALPP, PPFIA4, HSP90AB1, ITGB1, PAX5, SPINT1, SERPINB6, GCNA, PIK3CB, ZWINT, NDN, CA10, RPL14, NCAPD2, FBN2, SAA1, SDC2, GTF2H4, MAPK1, ENO3, FAM20A, CLEC3B, TOB1, NEDD4L, ASH1L, COPB1, CACNA1S, MT3, PPP3CA, MEIOB, RPN2, C8G, PTPRC, GNG4, DUSP9, TCEA1, COL21A1, CT45A1, CYP2A7, ZSCAN4, POR, UBE2E3, FBN1, MFAP3, SORBS3, ESR1, IFI35, YBX2, DUSP16, MST1, GCSH, FOSB, AGL, DHODH, SORBS2, MAFB, LGTN, SERTAD4, TMPRSS3, TNS1, MAP3K20, C4A, NECTIN2, MAP3K14, EXPH5, BNIP3L, PCNA, CENPF, CD55, SGCE, TGFA, KLF9, XAF1, PLEKHA6, SIX1, IKBKG, FKBP1A, SOAT2, FUT1, IGF1, PYCARD, RND3, PLRG1, SEC14L2, BEX4, SBF1, CD163, CCN1, SHCBP1L, PTPN11, PLK1, WFDC2, TRIP6, UBE2L6, BAG2, MAGEA1, AGPAT2, PPP4R3B, ACTRT3, GRAP2, TMEM9, ID2, MSH6, ADH1B, NPTN, DDC, CD40, ABCA8, GABBR1, ACVR1, APCS, EEF2, ZNF446, C8A, TK1, PENK, ACSL5, GAGE1, LHPP, CYP8B1, VCX2, TMEM200A, FANCC, RPS18, RIPOR2, KRT23, CYFIP2, SFN, NR5A2, CCT4, CDKL1, FCN3, TAF5L, NCOR1, TNFRSF10C, SGK2, SEC63, PAK1, ADCY1, SIAH2, E2F1, USE1, WWC1, ACSM2A, NBL1, CKS2, GADD45G, BAAT, PHLDA3, UQCRB, HK2, GPI, MIF, FGA, POLR2F, MPZL2, FAM162B, TCF7L2, PPP1R12B, TMCO6, AGT, ARNT, SP3, RDH16, CCDC8, TPM2, CFHR2, PPIC, DHX34, C1R, EP400, ESR2, PTEN, ACADVL, NCAPG, FGR, MAGEA6, RPL10, NOP56, PCSK6, CD63, YWHAH, LGALS8, NR1H4, PHF20, TYMS, MAGEA9, RPL41, MT1E, BHMT2, ACLY, SCAMP3, NHEJ1, EGR1, GPHN, SNX1, ACTN4, SYT14, PKM, ANG, EPCAM, CLK1, TRIM24, SLC39A14, GNA14, EGFR, EMILIN3, LPCAT3, NRAS, ELL2, HSD3B2, PROC, HTR2A, CEP15, S100A10, C7, ATF5, CYP2C18, VAMP5, IGFBP2, CLEC4G, RENBP, CDC42, ERO1A, ADK, CYTH4, FEN1, HSF2, DAZL, ATP6V1F, FOS, TNFSF9, MAGEA8, MEF2C, NOC2L, PRDX1, FOSL2, HBEGF, CETN2, COBL, TROAP, ETS2, ITGA7, PSMA5, ACADS, MT1HL1, SRI, IKBKB, GNAL, ACAA2, NUSAP1, ALAS1, ALAD, BNIP2, TP53BP2, NUDT5, TMOD1, HP, HPX, SCAMP2, DUSP1, CCNG1, PKLR, PDCD6IP, SEMA5A, HKDC1, ETV6, PMF1, GEMIN4, PTGES3, NAT2, TSPY1, ITIH4, MCF2L2, TBPL1, PIGC, RHEB, FMOD, CNPY3, PPARA, FASTK, COLEC11, GLS2, KDELR3, NMRAL1, SKA2, UGT2B10, XK, MT1B, LGR6, ITGB3BP, KEL, C4BPA, CD46, UGT2B17, RPS6KB1, RPN1, CCT3, TRIM29, CD5L, ANXA7, FGFR1, ABCC1, FLOT2, DEPDC1, DBF4, HK3, SOCS1, NKAPL, VPS50, NME1-NME2, LBR, CTSO, BIRC5, PCDHA9, RHOD, PSEN2, RPL36, PACS2, PARP2, MYO1E, LMNA, HBB, PIK3C2B, APOA2, SEMA4A, ACY1, CBX4, MAP3K5, NSD1, PTTG1, HYI, MGST2, TAF10, CTPS2, CPOX, ZFP36, HNRNPDL, RPL13A, CDKN1A, SNRPA, PPP2R2A, MAF, FANCI, TIGD5, DAZ4, AFM, GLYAT, PSMB9, TLR2, LRRC28, FTL, AKIRIN1, HHAT, RPL3, IGF2, BAZ2A, RAB9A, ATP5ME, RHOBTB3, PFKM, PKIB, CHST10, KMT2A, ADI1, CENPK, PSMD10, DKK1, HYPK, CEL, GOLGA4, TRIM59, CDK8, JCHAIN, IFI44, PDGFRA, TMEM47, LAMA3, AHSG, VPS35L, MASP2, XPO7, MFSD2A, PLPBP, ARFGEF3, STX5, EIF2AK4, R3HDM1, ATP7B, DAZ2, CASP8, ATP5MC1, CASK, SYCP3, KRT19, ALB, PRP4K, ZMYND8, USH2A, SMAP1, PCLAF, HSPA5, RELA, DNAJC10, PRG2, CAMK2N1, GPC3, TNFSF14, AGPAT3, RPS12, PEG10, IDH2, HBA1, H1-0, LDHB, ZNF346, ABCB4, TNNT2, KLHL13, SSX4, CSRP1, CASP6, CLCN4, MAPKAP1, GGPS1, RUNDC3B, DSTYK, MYO18A, EBP, CRHBP, UGT2B11, PRDM14, EIF3K, ASCL4, MT1H, RAF1, LOXL4, C3orf18, JTB, TRIM11, YWHAZ, PPM1G, CYP39A1, PLXNC1, ABCB1, CDCA7L, PPP2CA, ALPL, C3, PRKAA2, CLDN10, DPP4, RELN, PGGT1B, SYT11, H2AZ1, ITGA11, MT1G, GINS1, MCC, ASB13, NELFE, EIF4G1, CD74, SMC4, TSC22D1, SRPK1, HGF, CCDC117, DGAT2, GPR137B, TSPYL5, DYNC1LI2, ZNF768, CDH5, UGT1A6, DICER1, RPS21, COBLL1, TMPO, TRAF5, VEZF1, ITGAV, NCOA2, IGFBP4, FAM50B, KLF7, LRP6, SPRY2, GIGYF2, CYP1A1, NEK2, BLMH, RPSA, NRXN3, TMSB4X, CTPS1, ADGRA3, MAP2K5, FGF4, COL1A2, MT2A, RPS6KC1, CPEB3, NID1, ABCC2, OAS1, FGL1, PDE1A, DPT, ADORA1, MAB21L3, IL33R, CDC20, SCN2A, XPOT, DDX42, BLVRB, ITK, CDK2AP2, CASP4, SFRP1, CIDEB, ELK4, GNL2, PSIP1, IFI44L, KCMF1, IL16, CYP19A1, LTK, MLH1, ETV5, SP100, XPO1, PWP1, ATAD2, IRS1, PAK4, HTATIP2, SORL1, ABRAXAS2, RAB25, NDRG1, MT1M, NME1, BCL6, ABAT, IQGAP3, HMGN1, HYLS1, SUZ12, TBX4, INAVA, RAPGEF2, ATP6V1D, ZEB1, BOK, ALDH6A1, IGL, CTRL, ANAPC10, PPP2R5A, F11, PROS1, REL, RPL9, CHIT1, PIGB, URB2, CDK2, IFI6, SIAH1, TIGD2, CES1, TOP2A, KRT8, CTLA4, FLOT1, ZNF75A, EED, SDCBP2, PDK4, DTL, USH1C, RPS2, RAB24, ROCK2, SLC1A1, PGBD5, PRKAR1A, PSME1, PYGO2, LZTR1, NEFH, PRKRIP1, PGRMC1, AARS1, NGRN, API5, SMPD1, HPD, MTDH, CXCL12, MAGEB6, BMI1, BCAT2, KCTD3, FAF1, CAPG, RACGAP1, STMN1, SERPING1, TAGLN2, TMED3, ADH1A, CDC42BPA, MMP9, SMAGP, CUL4B, HPR, ADRB2, ATXN2L, PDZK1IP1, PTK2, GABARAPL1, TFPI2, UGT2B7, CTNNA2, ZDHHC9, HSP90B1, GADD45B, TBP, MKNK1, HMGCS2, YBX3, RCN3, SLC35F3, RRAD, CXCL8, MGMT, SERPINB9, ALG8, PSEN1, ERCC1, ADGRG6, LMBRD2, CENPA, ST3GAL2, PSMD8, ZC3HAV1L, PTP4A1, CLU, TACC1, GLYATL1, GNPAT, PDP1, DUSP3, DDX41, LGALS9, TNFSF10, PIGS, COX8C, PLK4, TIMM17A, CELF2, SDHC, CYP3A5, TAT, TESC, CLIC4, ZMYM4, MSH2, HMMR, IRF6, UGT1A1, CYP2E1, ERBB2, MASP1, FCGR1A, GADD45A, CNN2, SAA2, IDO2, CNTN2, ARHGEF6, KCNN3, IRF9, MITF, NPY1R, PYCR1, ITGB4, UCK2, SLFN5, MAD2L1, F9, RAD21, MS4A6A, KTN1, MTFR1, CTSA, NCKAP1, DSG2, RPS4Y1, NDRG2, DUSP10, PSMB5, COQ3, SF1, SLC36A4, VPS39, ZNF22, IRF8, EIF3E, CYP3A4, SLC1A2, TFPI, CLK2, GRB2, KCNH2, CACYBP, UROC1, ASNS, VWF, PTP4A3, SERPINA7, DBX1, RUFY3, PRKDC, CYP17A1, CR1, GSN, CXXC4, ANKRD1, NR1D2, FGG, FGB, LMOD1, TTC39A, VIL1, EFCAB14, CFHR4, BTF3, LRCH4, TAF1D, LYVE1, CDC73, BIRC3, PPP2R2C, SLCO1B1, DUSP4, CREB1, CDKN3, HMGB1, RPS4X, VCF1, EIF5A2, TNFAIP6, IGF2BP2, PRM2, MRPL3, PGK1, RMDN2, C1RL, FMO3, TMC4, TNFRSF9, GORASP2, EPB41, GCK, GSTA2, RPLP1, ADH1C, H3C11, ATP6V1E1, PPIB, TXN, RAB34, STEAP1, PGAM2, NAAA, UGP2, SLC31A1, RASA3, RAMP1, NDUFB9, IFI27, ISCU, RPS10, GNAO1, MFAP4, TSC22D2, GPX4, DNAJB9, SLC11A1, RRM2, PHF11, KLRC1, SSRP1, COPS5, F2R, IL19, CYP4A11, RND1, PHIP, UQCR11, SCML2, MKNK2, SELENOM, CD302, HNRNPA1, RAB4A, IPO9, DNAJC12, RPS27A, PKP1, SH2D1A, GLS, STC1, LARP6, TMC7, E2F3, ORM1, FREM2, CD14, ID1, SLC16A5, HK1, FADS1, AP1S2, MISP, ASS1, RAP1GAP, HSPA4L, NPTX2, PPP6C, DLGAP5, PRKACB, MUC5B, CYP27A1, MRPS35, UBE2C, RPS5, AMACR, ARHGEF2, PRKCB, KCNJ8, GLUD1, IRF3, LONRF1, NFKB1, HSPA1B, PIAS1, LCN2, USP10, PDIA6, COG2, F8, CXCL14, TNNI1, ICE2, CSK, IDUA, CCND1, AMIGO2, LZTS3, HAMP, AKT2, ALDOA, ACTB, UBA2, SOX13, VEGFA, TRIM22, WNT2, FBP1, FKBP3, SOCS3, CTTN, ASB4, NAA20, MRPL37, CES2, DDX50, ETV7, PDCD5, PIK3R1, MCM2, DHRS4, EGLN3, SUMO2, BCO2, ACSL1, DPF2, TEAD2, CYP2C8, LTBP2, OIT3, EIF3J, SEMA3F, NOG, AIFM1, RPLP0, NCOA4, RPS17, TRNP1, PFKP, CASP3, MYOG, DLC1, PCDH17, GPX1, GLO1, COL1A1, STAT4, RNF43, KMO, STMN2, RAB14, FPGT, SDHD, ANGPTL3, LPGAT1, PRSS22, PPIA, TCEAL3, GEMIN2, GPATCH4, ACSM2B, SRP14, HEXB, DSTN, BMP6, YY1, GAS2, SRSF12, GLRX2, MT-CYB, MT1X, CTSE, PRELID1, CAMK2A, GSTA4, TSC22D3, TBX3, GUK1, TUBG1, YWHAQ, PTTG2, CCDC25, ZBTB18, SLC27A5, GBA3, TLL1, IGFBP3, GPLD1, KDELR2, KCNN2, IL1RAP, RASGEF1A, PLA2G10, PEX12, CXCR6, TMC5, SLC45A3, SCNM1, TRAF3, WDFY1, SLC7A2, COX15, SEMA3C, PLOD1, CNDP1, RUSC1, CYP51A1, CETP, RPL7A, COL4A2, PHKA2, MRC1, TRIM23, MR1, GSTP1, CKS1B, MAPRE1, CRKL, MAGI1, SLC51B, ALDOC, CD86, KCNV2, RPL8, SPSB1, KCNB1, PROZ, C1GALT1, ZNF785, SPARC, NNMT, CALM3, PLCB1, SERF2, DDX20, MSN, UNC5B, EPHA3, TDP2, EHD3, RER1, CPS1, BCL2, PLG, MAGEA4, ZNF165, CD59, SRGAP2, DHRS2, HS3ST3B1, SGK3, MKI67, PRCC, CLNS1A, EIF5A, EPS8L3, NLRP3, CNGA1, TSNAX, TRAF4, QRICH1, ANXA8, CYP26A1, CTH, TRIM48, MAFK, PTPN3, MELK, TARBP1, GSR, RRAGD, PTGR1, EPRS1, THEM4, AURKA, POLR2H, ABCC3, MCAM, POLR2E, HAP1, ACTR3, NPM1, RBL2, KCNK1, RPIA, LY6E, MMP14, H3C2, COX6C, SIPA1L2, FSCN3, BCLAF1, OXT, ADCY7, KPNA2, PMS1, FN1, RPL7, PRPF40A, HS6ST2, SPSB3, LIFR, REN, ABCB10, EDNRB, TMEM125, RRAGA, ZNF652, TLE5, KCNK2, ADNP, EIF6, ARIH1, TOX2, KIR2DL4, GRAMD2B, RUNX1T1, ITGB5, ICA1, SOD1, CAMK4, ZNF385B, PRDX3, EIF2S2, CSE1L, LAPTM5, GNAS, RPL35A, LOXL2, ZNF185, ANGPT2, MDK, ANXA2, RPL17, DISC1, KRTCAP2, PABPC1, PAGE1, ETFDH, GAA, DCN, DSG3, CXCL2, NLRC4, MAVS, OASL, STEAP4, H3C3, SLC46A3, RBM8A, ETNK2, SYNCRIP, MBD3L2, EXOSC4, KHDC1, DAD1, RNF19A, CTHRC1, RPL6, STAB2, GDF1, ZFYVE1, BLZF1, DUSP5, SLC25A28, CXCR4, MCM7, STK17B, ANXA6, LMNB2, SYNGR2, PFDN6, POLR2B, ALDH1A1, CXCL11, PPP3R1, PAG1, H2AJ, ACTN1, VCAM1, STK25, UAP1, CLEC10A, TSPYL6, SRP9, SAT1, ME1, DIP2A, ARF6, MACF1, PCK1, CSNK1G3, ACADL, AGXT, ACBD3, CYP2C19, GSTM3, XPNPEP1, UBE2QL1, REV3L, TFG, NT5DC2, CEP55, ASGR2, ABCC4, RIPK1, DDT, MARCO, HTT, NT5C, ST3GAL4, CUX2, OCIAD2, NMT2, IKBKE, SLC13A1, CHCHD1, MARK1, MSLN, EPOR, DNAJA1, LTBP4, ITIH3, ARG1, DAP, WASL, HADH, CBX1, THBS1, RRAS, TMPRSS11D, PIM2, ECHDC3, RNF5, AASS, KIF18B, HSPA2, SLC39A7, CCNC, PSME4, NUCKS1, ALDH5A1, GTF2H3, RARG, UFD1, STAT1, SLC5A2, ACACA, ITGA6, UGT1A9, RAB29, ZNF320, KRTAP2-3, SLC22A7, SLC41A1, EXTL1, LYPD1, PHF10, ABHD6, CYB5R1, DEDD, GBA1, PXMP4, HABP2, HAL, PPP2R5E, CA12, THY1, SPACA3, PIGQ, MTHFD2L, MMP24, IGFALS, FOXF1, PTPN14, CCZ1B, TRAP1, PRRX1, ATF1, S100A4, TOMM20, RCOR3, LPCAT1, ZNF32, ABHD3, ADAM15, ZC3H15, ZNF91, EGLN1, AQP6, HSP90AA1, KATNA1, LAMP1, PTPN12, LY6D, GPATCH2

Column: 12967_2019_2138_MOESM3_ESM.xls-Sheet1-Table_S3_The_publication_history_and_the_expression_of_the_37_high_frequency_genes_in_liver_cancer_and_other_malignant_tumors
Caption: The publication history of these **3**  Additional file 3: Table S3. The publication history and the expression of the 37 high frequency genes in liver cancer and other malignant tumors
Genes (37): HPX, SULT1E1, PDCD4, TOP2A, FDPS, MT1E, PPIB, C4A, EPCAM, FOS, CES1, SAA4, C9, CYP2E1, CXCL12, MT1F, MT1H, SAA1, GPC3, AFP, MT2A, NNMT, AGXT, TAT, C6, IGF2, AKR1B10, IGFBP3, C8A, CYP2C9, ALDOB, RAF1, BCL2, MFSD2A, FCN3, CLU, RGS5
